Gene lists read by software from the paper's tables and supplementary files (Rummagene). Names were converted to human gene symbols, whatever the organism studied; row order is not kept.

Genes (2056): AAR2, AARS1, AARS2, AARSD1, AASDHPPT, AASS, ABCB6, ABCB7, ABCC1, ABCC10, ABCC11, ABCC12, ABCC2, ABCC3, ABCC4, ABCC5, ABCC6, ABCC8, ABCC9, ABCD1, ABCF1, ABRAXAS1, ACAD10, ACAT2, ACD, ACLY, ACOT7, ACP1, ACTB, ACTN1, ACTR2, ACTR3, ACTR3B, ACTR3C, ACTR5, ACTR8, ACY1, ACYP2, ADA, ADA2, ADISSP, ADK, ADPRH, ADSS1, ADSS2, AFAP1L2, AHCY, AHCYL1, AHCYL2, AHNAK, AHR, AHSA1, AIFM1, AIMP2, AIPL1, AK1, AKAP8, AKIRIN1, AKR1A1, AKR1B10, AKR7A3, AKT1, ALDH1A1, ALDH2, ALDH3A1, ALDOA, ALPL, ALYREF, AMPD1, AMPD2, AMPD3, AMPH, ANAPC1, ANAPC4, ANAPC7, ANGPT4, ANKLE1, ANKMY2, ANOS1, ANP32B, ANP32E, ANXA1, ANXA2, ANXA4, ANXA5, ANXA8L1, AP2A2, APAF1, APEH, APEX1, API5, APLF, APOBEC3F, APPL1, APPL2, AR, ARF1, ARF3, ARF4, ARF5, ARF6, ARHGAP10, ARHGAP12, ARHGAP15, ARHGAP20, ARHGAP21, ARHGAP23, ARHGAP26, ARHGAP27, ARHGAP35, ARHGAP42, ARHGAP45, ARHGAP9, ARHGDIA, ARHGEF18, ARHGEF28, ARID1A, ARID3A, ARID3B, ARID4A, ARID4B, ARL11, ARL14, ARL4A, ARL4C, ARL4D, ARL5B, ARMC6, ARPC2, ARPC5, ARPC5L, ARPP21, ARRB1, ARRDC1, ARRDC2, ARRDC3, ARRDC4, ARRDC5, ARV1, ASF1A, ASF1B, ASH2L, ASNS, ASPG, ASS1, ATAD2, ATAD2B, ATAD5, ATF1, ATF2, ATF6, ATF7, ATG16L1, ATG16L2, ATM, ATN1, ATP1A1, ATP2A2, ATP2B1, ATP2B3, ATP5F1A, ATP5F1B, ATP5PB, ATP5PO, ATP6V1A, ATR, ATRIP, ATRX, ATXN2L, AURKA, AURKB, AVPR1B, AZGP1, BABAM1, BACC1, BAG3, BAIAP2L1, BANP, BARD1, BASP1, BAZ2A, BCAP31, BCCIP, BCKDK, BCL11A, BCL7B, BDKRB2, BET1, BET1L, BHLHE40, BIN2, BLM, BMP2K, BMP7, BNIP1, BOD1L1, BRCA1, BRCA2, BRD2, BRIP1, BRMS1, BRMS1L, BRSK2, BUB3, BUD23, BZW1, C12orf43, C19orf53, C1D, C1QBP, C1orf174, C1orf35, C9orf78, CABP1, CABP2, CABP4, CACNA1B, CACYBP, CALD1, CALM1, CALM2, CALM3, CALML3, CALML4, CALML5, CALML6, CAMK1, CAMK1D, CAMK1G, CAMK2A, CAMK2G, CAMKV, CAND1, CAPRIN1, CARM1, CARS1, CASK, CASP7, CBFB, CBX1, CBX3, CBX5, CCAR2, CCDC137, CCDC32, CCDC43, CCDC9, CCM2, CCNA2, CCNB1, CCNC, CCNE1, CCNE2, CCNL1, CCNL2, CCNQ, CCNT1, CCNT2, CCT2, CCT3, CCT4, CCT5, CCT6A, CCT7, CCT8, CD7, CDC16, CDC20, CDC20B, CDC23, CDC25A, CDC25B, CDC27, CDC37, CDC45, CDC73, CDCA8, CDK1, CDK10, CDK11A, CDK11B, CDK12, CDK13, CDK14, CDK15, CDK16, CDK17, CDK18, CDK19, CDK2, CDK20, CDK5, CDK8, CDK9, CDKL2, CDKN1A, CDKN2B, CEBPA, CEBPB, CENPF, CENPO, CEP131, CEP164, CEP85, CERK, CERS1, CFAP58, CFL1, CFTR, CGGBP1, CHAF1B, CHAMP1, CHD5, CHD7, CHD8, CHEK1, CHEK2, CHFR, CHMP2B, CHMP4A, CHMP4B, CHMP4C, CHMP7, CHN1, CHN2, CHTF18, CHTF8, CIRBP, CKAP4, CKB, CLASRP, CLIC1, CLIC3, CLK3, CLPB, CLSPN, CMPK1, CMTR1, CNOT12, CNOT2, CNOT4, CNPPD1, CNST, COCH, COG3, COP1, COQ8B, CORO1B, COTL1, CPNE2, CPNE3, CPPED1, CPSF4, CPSF6, CREB5, CREBBP, CRK, CRYBB1, CRYGS, CRYM, CSE1L, CSNK1A1, CSNK1A1L, CSNK1D, CSNK1E, CSNK1G1, CSNK1G2, CSNK1G3, CSNK2A1, CSNK2A2, CSNK2B, CSRP1, CSTF2, CSTF2T, CSTF3, CTAG1A, CTAG1B, CTAG2, CTBP1, CTC1, CTCF, CTCFL, CTDP1, CTNNA1, CTNNB1, CTSC, CTTN, CYFIP1, CYLC2, CYP2E1, DAP3, DARS1, DARS2, DAW1, DAXX, DBF4B, DBN1, DBNDD1, DBNL, DCK, DCLRE1A, DCLRE1B, DCLRE1C, DCTN2, DCX, DDB1, DDX1, DDX17, DDX19B, DDX21, DDX23, DDX24, DDX39A, DDX39B, DDX3X, DDX3Y, DDX46, DDX5, DDX50, DEK, DHDDS, DHFR, DHFR2, DHX15, DHX16, DHX32, DHX33, DHX34, DHX35, DHX36, DHX37, DHX38, DHX40, DHX8, DHX9, DIP2C, DKC1, DLAT, DLG2, DLG4, DLST, DMAP1, DMC1, DMD, DMPK, DNA2, DNAJA1, DNAJA2, DNAJA4, DNAJB1, DNAJB11, DNAJC11, DNAJC3, DNAJC6, DNAJC8, DNAJC9, DNMT1, DNMT3A, DNMT3B, DNPH1, DNTT, DOC2B, DOCK2, DOK2, DOLPP1, DOT1L, DPP3, DPY30, DPYSL3, DQX1, DRC4, DSCC1, DSG2, DST, DTYMK, DUSP10, DUSP11, DUSP22, DUT, DYDC1, DYDC2, E2F1, E2F2, E2F3, E2F4, E2F5, E2F6, ECT2, EDC3, EDF1, EDN2, EEF1D, EEFSEC, EFCAB3, EFCAB7, EFCAB9, EFTUD2, EGR1, EHMT1, EID3, EIF2AK4, EIF2B3, EIF3G, EIF3J, EIF4A1, EIF4A2, EIF4A3, EIF4B, EIF4H, EIF5, EIF5A, EIF5A2, EIF5B, ELAVL1, ELOVL1, ELOVL2, ELOVL3, ELOVL4, ELOVL5, ELOVL6, ELOVL7, ELP1, EMD, EME1, ENAH, ENO2, ENSA, EP300, EPAS1, EPB41L1, EPHA4, EPHA6, EPHX2, EPS8L1, ERCC1, ERCC2, ERCC3, ERCC4, ERCC5, ERH, ERMP1, ESR1, ESR2, ESRRA, ETAA1, ETFA, ETHE1, ETS1, ETS2, ETV1, ETV4, EVL, EWSR1, EXO1, EXOSC6, EZH1, EZH2, FAAP100, FAAP24, FABP2, FAM131B, FAM50A, FANCA, FANCB, FANCC, FANCD2, FANCE, FANCF, FANCG, FANCI, FANCL, FANCM, FARSA, FBH1, FBL, FBP1, FBXO21, FBXO22, FEN1, FERMT3, FES, FGFR3, FGFR4, FH, FHL1, FKBP3, FKBP5, FKBP6, FKBP8, FLCN, FLI1, FOS, FOSB, FOSL1, FOSL2, FOXD2, FOXD4, FOXF2, FOXH1, FOXJ1, FOXJ2, FOXJ3, FOXK1, FOXK2, FOXL2, FOXM1, FOXN1, FOXN2, FOXN3, FOXN4, FOXO1, FOXO3, FOXO4, FOXO6, FOXP1, FOXP2, FOXP3, FOXP4, FOXR1, FPGS, FRAT2, FRG1, FUBP1, FUS, FXN, FXR2, FZR1, G3BP1, G3BP2, GABRB3, GAGE5, GAK, GAMT, GANAB, GAP43, GAPDH, GAPVD1, GAR1, GAS2L1, GATA1, GATA2, GATA3, GATA4, GATA5, GATA6, GATAD2B, GBE1, GCSH, GDAP1, GDAP1L1, GEN1, GET4, GFPT2, GIGYF1, GIGYF2, GINS3, GLDC, GLG1, GLI1, GLI2, GMDS, GMIP, GMNN, GMPS, GNE, GNL1, GNL3, GNL3L, GNMT, GPA33, GPATCH1, GPATCH4, GPATCH8, GPKOW, GPR52, GPS1, GREM1, GRHL2, GRPEL1, GRWD1, GSPT1, GSS, GSTZ1, GTF2A1, GTF2A2, GTF2B, GTF3C3, H1-1, H2AC1, H2AC16, H2AX, H2BC1, H2BC3, H3-3A, H3-4, H3C1, H3C10, H3C11, H3C2, H3C3, H3C4, H3C6, H3C7, H3C8, H4C1, H4C11, H4C12, H4C13, H4C14, H4C15, H4C16, H4C2, H4C3, H4C4, H4C5, H4C6, H4C8, H4C9, HAAO, HABP4, HAGH, HAGHL, HAT1, HCLS1, HDAC1, HDAC2, HDAC3, HDAC4, HDAC7, HDAC8, HDAC9, HDGF, HDGFL2, HDGFL3, HELB, HELZ, HEXIM1, HEXIM2, HGD, HHAT, HHATL, HIC1, HIF1A, HINT2, HIP1, HIP1R, HK1, HLCS, HLTF, HMBOX1, HMG20A, HMG20B, HMGA1, HMGA2, HMGB1, HMGB2, HMGB3, HMGN1, HMGN2, HMGN3, HMGN4, HMGN5, HMMR, HMOX1, HNF4A, HNMT, HNRNPA0, HNRNPA1, HNRNPA2B1, HNRNPC, HNRNPCL1, HNRNPD, HNRNPK, HNRNPM, HNRNPU, HOXA3, HOXA7, HP1BP3, HRG, HSD17B10, HSP90AA1, HSP90AB1, HSP90B1, HSPA1A, HSPA4, HSPA4L, HSPA6, HSPH1, HUS1, HYOU1, IDH1, IDH3A, IDO1, IFITM1, IFRD2, IGF2BP1, IGF2BP2, IGF2BP3, IKZF1, IL1RN, ILF2, ILF3, ILKAP, INCENP, INO80, INO80B, INO80C, INO80E, IP6K3, IPO13, IPO5, IPO8, IQCH, IQSEC3, IRAK1, IRF1, IRS4, ISCA1, ISCA2, ISG15, ISG20, ISYNA1, ITGAX, IVD, IVL, IWS1, JAK2, JAZF1, JSRP1, JUN, JUNB, JUND, KARS1, KASH5, KAT2A, KAT2B, KCNS3, KCTD15, KCTD16, KCTD17, KDM1A, KDM4A, KDM4B, KDM4C, KDM6A, KDM6B, KEAP1, KHDRBS1, KHSRP, KIAA1191, KIF13B, KIF4A, KIFBP, KLF1, KLF12, KLF15, KLF17, KLF2, KLF3, KLF4, KLF5, KLF6, KLF7, KLF8, KLF9, KLHDC4, KMT2A, KMT2B, KMT2C, KMT2D, KMT5B, KMT5C, KPNA2, KPNB1, KRT10, KSR2, LAGE3, LANCL2, LARP7, LASP1, LCK, LCP2, LDHA, LDHB, LEMD2, LEMD3, LEO1, LGALS1, LGALS7, LGALSL, LGMN, LIG1, LIG3, LIG4, LMNB1, LONP1, LPIN1, LPIN2, LPIN3, LRATD1, LRATD2, LRCH1, LRCH2, LRCH3, LRIF1, LRR1, LRRC18, LRRC25, LRRC40, LRRC41, LRRC59, LRRC63, LRRIQ4, LRRK1, LRRN1, LRSAM1, LRWD1, LSG1, LSM11, LSM7, LSM8, LTA4H, LYAR, LYPLA1, MACF1, MACROD2, MACROH2A1, MACROH2A2, MAD1L1, MADD, MAGEA4, MAGOHB, MAJIN, MALT1, MAP2K3, MAP2K7, MAP3K1, MAP3K2, MAP3K3, MAP3K4, MAP3K5, MAP4, MAP4K2, MAP4K3, MAP7, MAPK1, MAPK12, MAPK14, MAPK15, MAPK3, MAPK8, MAPKAPK5, MARCKS, MARF1, MARK3, MAST1, MASTL, MAT2B, MAX, MAZ, MBD2, MBD3, MCCC2, MCM2, MCM3, MCM3AP, MCM4, MCM5, MCM6, MCM7, MCPH1, MCRS1, MDC1, MDH1, MDN1, MECOM, MECP2, MED12, MED12L, MED13, MED13L, MED14, MED18, MED31, MEI1, MEN1, MET, MICA, MIS18BP1, MITF, MKI67, MLH1, MLH3, MLX, MMS19, MORC3, MORC4, MOV10, MOV10L1, MPG, MPHOSPH6, MPND, MPZL1, MRE11, MRM2, MRPL34, MRPL49, MRPS11, MRTO4, MSH2, MSH3, MSH4, MSH5, MSH6, MSN, MT1X, MT3, MTA1, MTF2, MTREX, MUS81, MUTYH, MVK, MXD1, MXI1, MYB, MYC, MYCN, MYEF2, MYF5, MYF6, MYH10, MYH9, MYO10, MYO1C, MYOCD, MYOG, MYOM2, MZF1, NAA10, NAA11, NAA15, NAA20, NAA30, NAA35, NABP1, NABP2, NACA, NADK, NAF1, NAGS, NAIF1, NAMPT, NANS, NAP1L1, NASP, NAT10, NAT16, NBN, NCAPD3, NCAPG, NCBP1, NCBP2, NCBP2L, NCDN, NDC80, NDOR1, NEFL, NEK2, NEK4, NEK6, NEK7, NEK8, NELFB, NEXMIF, NFAT5, NFATC1, NFATC2, NFE2L3, NFKB1, NFKB2, NFRKB, NFX1, NHEJ1, NHP2, NIPBL, NIPSNAP1, NLGN4X, NLRP2, NME4, NOC4L, NOL12, NOL3, NONO, NOP10, NOP9, NOS3, NOSIP, NPM1, NR1H3, NR2C1, NR2C2, NR2F1, NR2F2, NR2F6, NR5A1, NRIP1, NSFL1C, NSMCE1, NSMCE2, NSMCE3, NSMCE4A, NSUN2, NT5DC2, NTRK1, NUCLEOLIN, NUDC, NUDCD2, NUDT14, NUDT18, NUDT21, NUFIP1, NUMA1, NUP107, NUP98, NVL, NXNL1, OCM2, OGFR, OGG1, OLA1, OPA1, OPHN1, OR2H1, ORC1, ORC2, ORC3, ORC4, ORC5, ORC6, OSBPL11, OSBPL9, OSGEP, OSGEPL1, OTUB1, OXCT1, PA2G4, PABIR1, PABPC1, PABPC1L2A, PABPC1L2B, PABPC4, PACSIN1, PACSIN2, PACSIN3, PAF1, PAFAH1B1, PAFAH1B3, PAGE2, PAGE5, PAICS, PAK4, PAK5, PALB2, PALM, PAPSS1, PARK7, PARL, PARM1, PARP1, PARP2, PARP3, PARP4, PASK, PAX5, PAX8, PAXBP1, PAXIP1, PBRM1, PC, PCBP1, PCK1, PCMT1, PCNA, PCNP, PCNT, PCP4, PCSK9, PDAP1, PDCD2, PDCD4, PDCD6, PDE1B, PDGFRA, PDK1, PDK2, PDK3, PDK4, PDLIM2, PDS5A, PDS5B, PDXK, PEA15, PEBP1, PEPD, PES1, PEX5, PFDN1, PFKL, PFKP, PGD, PGLS, PGM1, PGM2, PGRMC1, PGS1, PHAX, PHF1, PHF20L1, PHGDH, PHLPP1, PHLPP2, PHPT1, PHYHD1, PHYKPL, PI4K2B, PIAS1, PIAS2, PIAS3, PIAS4, PIF1, PIGK, PIGN, PIK3C2A, PIK3C2B, PIK3C2G, PIK3C3, PIK3CA, PIK3CB, PIK3CD, PIK3CG, PIK3R4, PIM2, PIN1, PINX1, PIPOX, PIR, PITRM1, PITX1, PKIB, PKLR, PKM, PKMYT1, PLAT, PLCB1, PLCB2, PLCB3, PLCB4, PLCD1, PLCD3, PLCD4, PLCE1, PLCG1, PLCG2, PLCH1, PLCH2, PLCL1, PLCL2, PLCZ1, PLK1, PLOD1, PLOD2, PML, PMS1, PMS2, PNCK, PNKD, PNKP, PNMT, PNPO, POC1A, POC1B, POLA1, POLA2, POLD1, POLD2, POLD3, POLD4, POLDIP3, POLE, POLE2, POLE3, POLE4, POLH, POLL, POLM, POLR1A, POLR1B, POLR1C, POLR1E, POLR2B, POLR2D, POLR2E, POLR2G, POLR2I, POMT1, POMT2, POR, POT1, POU5F1, PPARG, PPM1D, PPM1E, PPM1F, PPM1G, PPM1K, PPM1N, PPME1, PPP1CA, PPP1CB, PPP1CC, PPP1R10, PPP1R17, PPP1R1B, PPP1R2, PPP1R7, PPP2CA, PPP2CB, PPP2R1A, PPP2R1B, PPP6C, PPP6R3, PRDM16, PRDX1, PRDX3, PRDX4, PRDX6, PRIM1, PRIM2, PRKAR2A, PRKAR2B, PRKCB, PRKCQ, PRKCSH, PRKD1, PRKD2, PRKD3, PRKDC, PRMT1, PRMT2, PRMT3, PRMT5, PRMT6, PRMT7, PROSER2, PRP4K, PRPF19, PRPF31, PRPF38A, PRPF4, PRPS1, PRPS1L1, PRPS2, PRPSAP1, PRPSAP2, PRX, PSAT1, PSKH1, PSKH2, PSMA1, PSMA2, PSMA7, PSMA8, PSMB11, PSMB5, PSMB6, PSMB8, PSMC3, PSMC4, PSMD10, PSMD11, PSMD12, PSMD13, PSMD5, PSMD6, PSMD8, PSME3, PSPH, PTGES3, PTGES3L-AARSD1, PTMA, PTMS, PTPN23, PTPN5, PTPRG, PURA, PUS7, PYCR3, PYM1, RAB10, RAB1B, RAB29, RAB32, RAB35, RAB38, RAB5C, RAB6A, RAB7A, RAB7B, RAB9A, RAB9B, RABGEF1, RABIF, RABL2A, RABL2B, RAC1, RACGAP1, RACK1, RAD1, RAD17, RAD18, RAD21, RAD21L1, RAD23B, RAD50, RAD51, RAD51AP1, RAD51B, RAD51C, RAD51D, RAD52, RAD54B, RAD54L, RAD9A, RALGAPA1, RAP1A, RAP1GDS1, RAPGEF3, RARRES2, RASGEF1C, RAVER1, RB1, RB1CC1, RBBP4, RBBP5, RBBP7, RBBP8, RBBP9, RBFA, RBKS, RBL1, RBL2, RBM14, RBM15B, RBM33, RBM8A, RBMY1A1, RBX1, RCC1, RCC2, RCOR1, RECQL, RECQL4, RECQL5, REEP5, REL, RELA, RELB, REM2, REPIN1, REST, REV1, REV3L, RFC1, RFC2, RFC3, RFC4, RFC5, RFPL3, RGMA, RGS14, RGS3, RHBDL1, RHBDL2, RHBDL3, RHPN1, RHPN2, RIC8A, RIDA, RIF1, RING1, RINT1, RMI1, RMI2, RNASEH2A, RNF10, RNF113A, RNF2, RNF20, RNF222, RNF4, RNF40, RNF7, RNF8, ROCK1, ROCK2, RPA1, RPA2, RPA3, RPAIN, RPAP1, RPAP3, RPL10, RPL10A, RPL12, RPL13, RPL17, RPL19, RPL21, RPL23, RPL23A, RPL26, RPL26L1, RPL27, RPL27A, RPL31, RPL34, RPL36, RPLP1, RPLP2, RPN1, RPN2, RPP25, RPRD1A, RPRD1B, RPS10, RPS10-NUDT3, RPS11, RPS14, RPS15A, RPS16, RPS17, RPS18, RPS19, RPS2, RPS20, RPS21, RPS23, RPS27, RPS27A, RPS27L, RPS28, RPS4X, RPS4Y1, RPS4Y2, RPS6, RPS6KA4, RPS6KA5, RPS6KB2, RPS7, RPS8, RPSA, RRAGA, RRAGB, RRAGC, RRAGD, RRAS2, RRM1, RRP8, RSBN1L, RTCB, RTEL1, RTF1, RTL6, RTN3, RTN4, RUNX2, RUVBL1, RUVBL2, RYK, RYR2, S100A7, S100A8, S100P, SAE1, SAP30, SAP30BP, SAP30L, SARNP, SART3, SBDS, SCGB1C1, SCLY, SCRN2, SCYL1, SDF2L1, SDHA, SEC16A, SEC24B, SEC61A1, SEC61A2, SEC63, SEM1, SENP1, SENP2, SENP3, SENP5, SENP6, SENP7, SEPHS2, SERBP1, SERPINB12, SERPINH1, SET, SETD1A, SETD1B, SETDB1, SETSIP, SETX, SF1, SF3B4, SFPQ, SFR1, SGO1, SH3BP1, SH3GL2, SH3YL1, SHFL, SHMT1, SHQ1, SIGMAR1, SIMC1, SIN3A, SIN3B, SIRPD, SIRT1, SIRT2, SIRT3, SIRT4, SIRT5, SIRT6, SKIC8, SKP1, SLC25A19, SLC25A33, SLC25A36, SLC25A5, SLC25A6, SLC39A10, SLC3A2, SLC6A12, SLC7A10, SLC7A11, SLC7A13, SLC7A5, SLC7A6, SLC7A7, SLC7A8, SLC7A9, SLF1, SLTM, SLX1A, SLX4, SLX4IP, SMAD3, SMARCA1, SMARCA2, SMARCA4, SMARCA5, SMARCAL1, SMARCC1, SMARCC2, SMARCE1, SMC1A, SMC3, SMC5, SMC6, SMCHD1, SMG1, SMG5, SMG6, SMG7, SMU1, SNAI1, SNCG, SND1, SNF8, SNRNP40, SNRNP70, SNRPA1, SNRPB, SNRPD1, SNRPD3, SNRPE, SNW1, SNX22, SOAT1, SOCS1, SOD2, SORL1, SOX5, SP1, SP100, SP110, SP140, SP140L, SP3, SPA17, SPHK2, SPO11, SRC, SRM, SRP14, SRRM2, SRSF11, SRSF6, SRSF9, SSB, SSRP1, ST6GAL1, STAG1, STAG2, STAT3, STAT5A, STING1, STIP1, STK16, STK26, STN1, STOML2, STRADA, STUB1, STX10, STX6, STX8, SUDS3, SULT1B1, SULT1C2, SULT4A1, SUMO1, SUMO2, SUMO3, SUN1, SUN2, SUPT16H, SUPT5H, SUV39H1, SUV39H2, SUZ12, SWI5, SYAP1, SYDE1, SYDE2, SYK, SYNCRIP, SYNE1, SYNE2, TADA1, TAF15, TAF2, TAF9, TAGLN, TAGLN2, TAL1, TALDO1, TARDBP, TBC1D10A, TBC1D15, TBCA, TBCD, TBL1X, TBPL1, TBX1, TBX15, TBX2, TCEA1, TCEAL7, TCF7, TCF7L2, TCHHL1, TCOF1, TCP1, TDP1, TDRD1, TDRD10, TDRD12, TDRD3, TDRD5, TDRD6, TDRD7, TDRD9, TDRKH, TEAD1, TEAD2, TEAD3, TEAD4, TELO2, TEN1, TENM3, TEP1, TERB1, TERB2, TERF1, TERF2, TERF2IP, TERT, TEX13A, TEX13B, TEX2, TF, TFAM, TFAP2A, TFAP2B, TFAP2C, TFAP4, TFE3, TFEB, TFEC, TFIP11, TFPT, TFRC, TGFBRAP1, THEMIS2, THG1L, THOC1, THOC2, THOC3, THOC5, THOC6, THOC7, THRAP3, TINF2, TKT, TLN1, TLN2, TMED10, TMEM109, TMEM201, TMPRSS13, TMSB10, TMSB4Y, TMX1, TNFRSF6B, TNIK, TNIP1, TNIP2, TNIP3, TNKS, TNKS2, TNNC1, TNNC2, TNPO2, TNPO3, TOMM34, TOP1, TOP2A, TOP2B, TOP3A, TOP3B, TOPBP1, TOR1AIP1, TOX4, TP53, TP53BP1, TP53RK, TP73, TPI1, TPR, TPRKB, TPT1, TRAP1, TRAPPC2, TRAPPC2B, TRAPPC4, TREX1, TREX2, TRIM15, TRIM16, TRIM22, TRIM23, TRIM28, TRIM47, TRIM7, TRIP10, TRIP13, TRMT1, TRMT5, TRPC5, TRPS1, TSEN54, TSG101, TSPY1, TSPY10, TSPY2, TSPY4, TSPY8, TSPYL1, TSPYL2, TSPYL4, TSPYL5, TSPYL6, TSR1, TSSC4, TTBK1, TTBK2, TTI1, TTI2, TUBB, TUBB1, TUBB2A, TUBB2B, TUBB3, TUBB4A, TUBB4B, TUBB6, TUBB8, TUBE1, TWF2, TXNDC17, TXNIP, U2AF1L4, UAP1, UAP1L1, UBA1, UBE2A, UBE2B, UBE2D3, UBE2I, UBE2M, UBE2R2, UBR5, UBTF, UBTFL1, UBXN1, UBXN2B, UCHL1, UEVLD, UFSP2, UGDH, UGP2, UIMC1, UPF1, UPF2, UPF3A, UPF3B, UROS, USF1, USF2, USP15, USP18, USP2, USP20, USP21, USP22, USP33, USP39, USP50, USP7, USP8, USP9X, UTRN, UTY, VAMP1, VAMP2, VAMP3, VAMP4, VAMP5, VAMP8, VCP, VDR, VGLL4, VIRMA, VPS18, VPS25, VPS28, VPS36, VPS39, VPS54, VRK1, VRK2, VRK3, WARS1, WDHD1, WDR31, WDR38, WDR4, WDR5, WDR5B, WDR82, WEE1, WFS1, WHR1, WIPI2, WRAP53, WRN, WRNIP1, WT1, XAGE2, XBP1, XPO1, XRCC1, XRCC2, XRCC3, XRCC4, XRCC5, XRCC6, XRN1, XRN2, YBX1, YBX3, YES1, YRDC, YTHDF1, YTHDF2, YTHDF3, YWHAB, YWHAE, YWHAG, YWHAQ, YWHAZ, YY1, YY2, ZBTB16, ZBTB44, ZBTB48, ZBTB9, ZC3H13, ZC3H18, ZC3HAV1L, ZCCHC7, ZEB2, ZFP36L1, ZFP42, ZGPAT, ZGRF1, ZKSCAN4, ZMIZ1, ZMIZ2, ZMYM2, ZMYND11, ZNF140, ZNF148, ZNF208, ZNF281, ZNF32, ZNF414, ZNF451, ZNF497, ZNF703, ZNF790, ZNF827, ZNF837, ZNHIT3, ZNHIT6, ZSCAN4, ZSWIM7
Column: DataSheet1.xlsx-telomere_related_genes-Table_S1_A_total_of_2086_telomere-related_genes

Paper: PMC11841432
